Gene lists read by software from the paper's tables and supplementary files (Rummagene). Names were converted to human gene symbols, whatever the organism studied; row order is not kept.

Genes (11): BRCA1, CBL, DDR2, FAT1, GRM3, IKZF3, LRP1B, MYO5A, NOTCH1, PCLO, SETD2
Column: main.nxml-Table_1-Gene

Paper: PMC11876885
